Paper: PMC10133427
Gene lists read by software from the paper's tables and supplementary files (Rummagene). Names were converted to human gene symbols, whatever the organism studied; row order is not kept.

Column: 43141_2023_Article_498.nxml--Gene_symbol
Caption: mutual exclusivity test revealed that diverse pairs of genes exhibited significant mutational co-occurrence (Table **2**)  The results of the mutual exclusivity analysis of the hub genesPPARGSMAD4EGFRBRCA1SRCCDK1
Genes (10): BRCA1, CD44, CDK1, EGFR, GSK3B, PPARG, SMAD4, SRC, STAT1, VEGFA

Column: 43141_2023_Article_498.nxml--B
Genes (6): BRCA1, CDK1, EGFR, PPARG, SMAD4, SRC
